Source: Rummagene, which extracts columns of genes from supplementary tables. Genes are given as human symbols even where the study used another organism, and not in the table's order.

Genes (6): DDIT3 CD44 PTEN VEGFA ALOX5 NCF2
Column: IRNF_45_2199095.nxml--Gene_symbol
Caption: Detailed information on these six key genes was extracted from the NCBI database (https://www.ncbi.nlm.nih.gov/gds/) (**Table 4**)  Significant key ferroptosis-related differentially expressed genes (DEGs) in diabetic neuropathy (DN)ALOX5NCF2PTENCD44DDIT3VEGFA

Paper: PMC10101677
